Source: Rummagene, which extracts columns of genes from supplementary tables. Genes are given as human symbols even where the study used another organism, and not in the table's order.

Genes (15): TFEC MLX ZEB1 TFEB JDP2 XBP1 RBPJ BHLHE41 ADGRL1 BATF3 TFE3 SREBF2 USF1 MLXIPL SREBF1
Column: JCMM-24-7175-s002.xlsx-Table_S4-Unnamed_8
Caption: construct luciferase reporter plasmids, respectively. Primers used in plasmid construction are listed in Table **S3**  Table S1‐S5  Click here for additional data file

Paper: PMC7339203
